Source: Rummagene, which extracts columns of genes from supplementary tables. Genes are given as human symbols even where the study used another organism, and not in the table's order.

Genes (36): ADGRG1, B3GAT1, CCR5, CCR7, CD160, CD244, CD27, CD28, CD38, CD4, CD40LG, CD5, CD8A, CTLA4, CX3CR1, CXCR3, CXCR5, ENTPD1, FAS, GZMB, IL17A, IL2, IL7R, KLRB1, KLRC2, KLRG1, LAMP1, NCAM1, SELL, SLAMF6, SLAMF7, TBX21, TIGIT, TNF, TOX, ZNF683
Column: 41598_2024_Article_80971.nxml-Table_4-Name

Paper: PMC11680708
